Paper: PMC11349874
Source: Rummagene, which extracts columns of genes from supplementary tables. Genes are given as human symbols even where the study used another organism, and not in the table's order.

Column: 41467_2024_49966_MOESM1_ESM.pdf-16-Phenylalanine; 41467_2024_49966_MOESM1_ESM.pdf-17-D-ph; 41467_2024_49966_MOESM1_ESM.pdf-18-L-ph; 41467_2024_49966_MOESM1_ESM.pdf-20-Tyrosine; 41467_2024_49966_MOESM1_ESM.pdf-21-D-tyrosine; and 1 more
Genes (11): C5 HMX1 C9 C4A C2 H1-0 RLN2 C7 C6 C3 HSPB8
